Source: Rummagene, which extracts columns of genes from supplementary tables. Genes are given as human symbols even where the study used another organism, and not in the table's order.

Genes (14): CCL2 CCL5 CD14 CXCL2 CXCL5 CXCL8 GAPDH IL6 IRAK1 IRF3 LY96 TJP1 TLR2 TLR4
Column: fvets-09-915726.nxml--Unnamed_0
Caption: normalized by GAPDH using the 2−ΔΔCt method (21). All primers used are listed in **Table 1**  Primers for real-time quantitative PCRGAPDHIL-1βIL-6TNF-αCXCL5CCL5CCL2CXCL2CXCL8ZO-1OccludinClaudin 1Claudin 4TLR2TLR4CD14MD2MyD88IRAK1IRF3

Paper: PMC9295012
